Gene lists read by software from the paper's tables and supplementary files (Rummagene). Names were converted to human gene symbols, whatever the organism studied; row order is not kept.

Genes (84): BCCIP WEE1 KPNA2 ABL1 CKS2 CCNG2 CCNH CUL1 ATR RB1 CDK7 BCL2 E2F4 NBN AURKA CCNA2 CDC20 CDK2 CUL2 BRCA1 CCND2 CDKN2B CDK5RAP1 CCNE1 RAD51 CDC25C MCM3 GTSE1 MCM4 CUL3 CHEK1 GADD45A ANAPC2 TFDP1 SERTAD1 CCNF CCND1 CDC6 CCNB1 MDM2 HUS1 MAD2L2 E2F1 RAD17 TFDP2 STMN1 CCNG1 CCNT1 AURKB CDK1 MRE11 CDKN1A BRCA2 MCM2 CDK4 BIRC5 RAD1 RBL1 CDK5R1 CDKN3 CDC34 RAD9A CDK8 CDC16 KNTC1 CDK6 MNAT1 CKS1B CDKN2A MCM5 RBL2 CHEK2 CCND3 ATM CCNC CCNB2 CASP3 RBBP8 TP53 CDC25A MKI67 CDKN1B SKP2 MAD2L1
Column: NIHMS1753637-supplement-5.xlsx-Sheet1-Unnamed_1
Caption: if FXR1 associated with the genes that regulate cell-cycle regulation, cell survival, and proliferation (**Table S4**)

Paper: PMC8675433
